Source: Rummagene, which extracts columns of genes from supplementary tables. Genes are given as human symbols even where the study used another organism, and not in the table's order.

Genes (16): SOX3 TYRP1 MFSD2B EIF4E1B SPTSSB SBK2 GJD2 DMRT2 INHA ACTC1 EGR4 MLPH GCNT3 LHX3 POU4F3 CDH15
Column: 12864_2020_Article_6855.nxml--Gene_name
Caption: relationship between protein and mRNA expression with a Pearson’s correlation coefficient of 0.23 (Fig. **5**)  Differentially expressed genes at both the mRNA and protein levels between SY and F6 follicles in chickenLog2 FoldChangeVLDLRNGFRWIF1KPNA7ACTC1LCATZPDACTA1AGTA2 ML1

Genes (6): APOB VLDLR PSCA ZP2 ZP3 F10
Column: 12864_2020_Article_6855.nxml--Protein_name

Genes (8): NGFR KPNA7 AGT ACTC1 VLDLR ACTA1 WIF1 LCAT
Column: 12864_2020_Article_6855.nxml--Gene

Genes (6): NGFR GDF6 MMP13 BMP15 AMH WIF1
Column: 12864_2020_6855_MOESM2_ESM.docx-0-Gene_name
Caption: To validate the RNA-seq data, seven DEGs (Table **S2**)  Additional file 2: Table S2. Seven DEGs selected for qRT-PCR validation in chicken follicles. (DOCX 13kb)

Genes (164): TPM4 ABHD3 MMP1 CCDC33 SEMA3D ZSWIM6 UPP1 ASPHD2 ACTG2 CEL DMRT2 GPR132 TRPC7 GCG HIVEP3 ACTA2 EGR4 EPHA2 SPTBN5 NR5A2 THBS1 LBX2 TES CLXN SLC37A2 C1QTNF12 MAP7D2 MMP13 EDA2R SERPINB1 FNDC1 CFL2 GLIS3 MYOF CCL4 SELE HOXA1 KLHDC8A GJD2 MAT1A DUSP4 TNFAIP6 ACTC1 ACTA1 RASL11A PAQR9 P2RX2 NCS1 TYRP1 LGALS1 NOX1 NKAIN1 INHBA LRP8 PDPN SYNDIG1L ADGRD2 ESRRB SLC17A9 CAPN9 RASD1 NPM3 ID1 ANGPTL5 ETV4 EMP1 TRPC6 MIOX PCDH11X GDF6 TAGLN NR1H4 ATOH8 ADGRG2 CNN2 LRRN4 GDF10 NPC2 COL8A1 NUAK2 CSRP2 FRMPD1 RGCC PRG4 PRRT3 TUBA4B BDNF TNFRSF8 H1-0 PLA2G4F STARD4 CCN1 TNFRSF6B SPTSSB FDPS UBASH3B HAS2 SBK2 GALC SHISA3 BMPER FAP ELAVL4 MFAP5 SLC7A3 HSPB7 SNAI1 SLC30A10 GBX2 STEAP1 MFSD2B ASNS CETP FLVCR1 CERS6 PCDH20 SFRP4 MYL4 LAMP5 PPP1R3C TUBB2A ADM2 INHA ACKR4 CAPN2 HAPLN1 UMOD ADAM12 HTR2A RAB7B PLEKHA6 PCOLCE2 SFN TPM1 CDO1 CD200R1 GK5 HBM ANXA13 GATA5 NPR3 FHIP1A NABP1 METTL18 ADAMTS17 ADORA1 KCNK15 HSD3B1 SMOC1 ACSBG2 E2F7 GLIS1 LCAT RBP7 RFLNA IGF2 MBOAT1 FABP5 SV2C PYCR1 PRRX2 PLA2G3 AMD1 DLK2
Column: 12864_2020_6855_MOESM1_ESM.xls-FvsS_deg_up-gene_name
Caption: is shown in Table 2. The entire list of DEGs is shown in Table **S1**  Additional file 1: Table S1. DEGs. (XLS 315 kb)

Genes (415): SLC15A5 CAPRIN2 TSPAN10 ARHGAP40 SHANK2 ST6GALNAC1 ELMOD1 MCIDAS IL1RAPL1 SEMA6D LHFPL3 SETD9 ARHGEF5 HOXD11 VAT1L MYL2 ADAMTS20 BMF MEIOC NKX6-2 C12orf75 EFHC2 BEND4 LRP2 GPR37L1 CD2 WASF3 GDPD2 ENPP4 MYO1H DRD3 SFT2D2 HGF SGPP2 RGMB CPXM2 TMEM243 VLDLR FGF20 PPP1R1B TESC HEPH TMEM37 FOXD3 PIK3IP1 DUSP26 SMIM5 ESRP1 RGS16 CNTN3 SCRN2 NPPA SLAIN1 SYPL1 PCGF2 PLIN3 TACR1 KPNA7 ZAR1 GCNT3 AVPR2 CHAT DBX2 CYP27A1 AMH GLUL TRIM63 PKD2L2 FBXO43 MNX1 VRTN ELAVL2 KCNA2 VEGFD DTHD1 PPEF1 SHISA9 BORCS6 DRGX ITIH5 CNMD RHOBTB3 FAM163B AOAH CLDN2 GCNT2 DBH LHX8 TUT7 EOMES SGK2 KDF1 GARIN2 OVOL2 PODXL2 TMCC3 FZD5 STK31 PLCL2 MAP1B ZBTB32 MCF2L CNDP1 POU4F3 MMEL1 HOMER2 GADD45G HS3ST5 TMEM116 PLN KCNK2 GRB14 CD8B CLDN11 CYP2D6 HPGD PTGDS GRPR CITED2 GALR2 GEM B3GNT7 SLC39A12 IRS2 HTR3A ZP2 EIF4E1B STAP2 MLPH PPP1R14C ALDOB CCDC17 RETREG1 KSR2 SH3TC1 SLC15A1 KIAA0408 KCNA1 SLC5A3 EPCAM POPDC1 TLL1 TRIM71 B4GALNT3 DHRS12 RET PCSK2 CXCR4 DPF3 SESN2 WEE2 BLVRA GRIA2 SFRP5 CBX7 SLC6A17 BIRC7 TGS1 TDRD1 ACSBG1 ARHGAP44 ADH1C MAPKAPK3 TRIM36 SEMA4D PLCL1 PPFIBP2 STXBP5L IFITM1 MYCL ZP4 FAM180B DNAH3 MPZL3 ARHGAP24 IGF2R GRIN2B NPC1 UBE2QL1 ABCB9 TMEM184A OTUD7A BACH2 C6orf132 PGM2L1 TDRD15 NR0B1 A4GALT INKA2 B3GAT2 SPAG16 MAEL MAP7 RBPJL MYOC COQ8A IGF2BP2 DRC11 CEMIP ONECUT3 BCL2L11 KLHDC7A MAP6 MOS TMEM130 LRIT1 ISLR LINGO2 OVCH2 IL13RA1 DGAT2 TRIM2 RSPO1 IGSF21 DOCK3 CREBRF SYN2 ABCB5 PRLR TFCP2L1 TRIM29 ADAMTS13 GRIA4 BHLHE41 HAPLN3 H1-8 NEIL2 TH PAPOLG RTN4R FOXO1 SEMA5A SEMA4B TMEM174 GRTP1 CBLN1 TBX20 FOXL1 FGFR3 TENT5C SLITRK6 AQP3 SLC30A2 WIF1 PNRC1 ZAR1L CPSF4L RAD51AP2 CCDC82 CCNA1 NGFR PABPN1L GRM7 TBPL2 SLC16A6 NTMT2 PROCA1 NMNAT3 USP35 ABCA1 CDH19 PTCH2 ARSD CBLN4 RGS5 DENND5B WT1 CFAP74 SLC2A9 CCNO HHIP GTSF1L CALHM4 NXPH2 P3H2 KERA PARP14 ATP8A2 CDH15 KIF6 IRAG2 RNF128 CA9 NKAIN2 SLC22A31 RNF152 SIDT1 FANCE SERTM1 PDK4 RASSF6 SRCIN1 MADD AGT PHF21B PCMTD2 BTBD6 USH2A GPAT2 GDF9 SLC35G1 WNT6 ESR2 MYOT DGKQ KCNN1 NOG TOX2 EDN2 PTTG1IP OPCML RGS7 CUTA CRYAB LRFN2 MBP LPO PNPLA1 TMEM132D CCDC92B ADAD1 CAPN6 DPP10 CDH3 SLC29A4 SYCP2L CD24 MC5R CASZ1 POPDC3 VWA2 LNPK NDST4 BMP15 TM7SF3 PTRHD1 C2 CFAP221 MAP6D1 F11 CA8 COL25A1 APOA5 ENHO KCNK17 LIX1 SLC12A8 CFAP58 ETNPPL SFRP2 GREM2 FGF13 WSCD1 AXIN2 DNM1 SEZ6L DNAJC12 KCNH1 ARHGAP12 KCNIP1 SYTL5 IRF6 SOX3 ADGB FREM1 LHX3 PCMTD1 TPTE2 OCLN CRTAC1 SH2D4A KCNF1 CKS2 TUSC3 COL13A1 BTC FRMPD4 MYOZ1 ACE SPRN SERTM2 RBP3 BBS10 SNTG1 ABCA8 CUX2 NOS1 CPEB1 TRPC5 DHDH MBLAC2 CA10 PRR16 NDRG1 HS3ST3B1 COL24A1 MYO5B FST DEPP1 FGFBP3 TAT DCX DAZL ANO1 CHST1 KCNH4 ADCY1 JAML SLCO1B1 PCSK1 KLF15 MYORG ST8SIA2 BTG4 SPTBN2
Column: 12864_2020_6855_MOESM1_ESM.xls-FvsS_deg_down-gene_name
Caption: is shown in Table 2. The entire list of DEGs is shown in Table **S1**  Additional file 1: Table S1. DEGs. (XLS 315 kb)

Genes (124): AMBP APOH RPL8 FN1 NSMAF FBP1 HBB CPN2 SLC39A3 ST7 IGLL1 COLEC11 ARFGEF3 TIMD4 HAPLN1 RPL6 HSD3B2 GCLM AMPD3 EPB42 TSPO2 RARRES2 F2 MFGE8 MMRN1 LCAT NEO1 TAMM41 VTN C8B COMP SLC25A32 PCLO SERPINA1 DSE TTR CA2 GATAD2A C7 CCN1 GOLGA1 CP COLEC10 COMMD10 CORO6 CFI APOB SFSWAP VCAM1 PLG OIT3 NEXN HGFAC GLUD1 ACTA1 ANAPC5 C5 RPL28 SERPING1 CFH SMOC2 TRIM13 FYTTD1 F9 C8A ITIH3 SERPINA5 MYL4 UBXN6 ACTC1 KRT75 RPL4 HABP2 ALB TRABD RPL15 F10 IL6ST AGT CSRP2 RPL24 RPL7 ASNS MST1 MPEG1 SERPIND1 PROZ RSL1D1 GC KNG1 ITIH2 PSCA RAF1 TAGLN CPB2 RPL34 RPS2 IGFALS PTPRS FETUB SERPINA10 MTR FAP MED4 LSM5 RBP4 VPS54 PROC SERPINA4 SCD DNAAF2 C4A MASP1 PROS1 VCAN COCH APOA1 HPX CHTOP VNN1 VMO1 SLC4A1 RASAL2 DPH2
Column: 12864_2020_6855_MOESM3_ESM.xlsx-up-Gene_name
Caption: (F6) that were used for the above transcriptome analysis, i.e., the S1, S2, and **S3**  Additional file 3: Table S3. DEPs between F and S. (XLSX 171kb)

Genes (65): SH3GLB2 KLF9 WIF1 ATPAF2 KDM5A ATP8A2 ELMOD1 NGFR SYNJ2BP ENPP4 SYNGR3 YBX3 PPM1H SYPL1 NIT1 PPEF1 FOLR1 SCCPDH HVCN1 ZP4 MTFR2 CD47 VAT1L ANO1 ARHGAP24 SNX5 AQP3 OSBPL1A SH3TC1 AP1S2 AKR1D1 PGM2L1 TAF9 DHRS11 PTTG1IP SNX1 NAGLU TXN2 LNPK ZP2 FABP3 LSM14B TPD52 CRYM OGDHL PRXL2A TLK2 KPNA7 WDR59 RAB32 DAB2 BPGM TDRKH CD9 STXBP5 TPTE2 CDC50A ALDOB OARD1 TMLHE ARHGAP12 PDCD4 VLDLR EPCAM HEMGN
Column: 12864_2020_6855_MOESM3_ESM.xlsx-down-Gene_name
Caption: (F6) that were used for the above transcriptome analysis, i.e., the S1, S2, and **S3**  Additional file 3: Table S3. DEPs between F and S. (XLSX 171kb)

Genes (7): AMH WIF1 NGFR VLDLR GDF6 MMP13 BMP15
Column: 12864_2020_6855_MOESM5_ESM.docx-0-Gene_Symbol
Caption: SYBR Premix Ex Taq™ II kit (TaKaRa, Dalian, China) with primers listed in Table **S5**  Additional file 5: Table S5. The primers used in the experiments. (DOCX 20kb)

Paper: PMC7367319
